Paper: PMC9822106 (part 168 of 178)
Source: Rummagene, which extracts columns of genes from supplementary tables. Genes are given as human symbols even where the study used another organism, and not in the table's order.

Column: pcbi.1010761.s009.xlsx-Fib_GEMs-V4642
Genes (15): IPMK, BANP, TRMT10B, ATXN1, PDLIM4, ZFC3H1, DGLUCY, FUT8, KIF22, ZNF626, ZCCHC7, RAB27B, F13A1, MAML2, PROSER3

Column: pcbi.1010761.s009.xlsx-Fib_GEMs-V4643
Genes (18): DSC2, EMILIN1, NAA30, ANKRD13A, TMEM181, NFKBIA, SPARCL1, PLXNB2, CA5B, ARHGAP24, CCDC142, SYNC, TARS3, CRCT1, TOR1AIP2, GPANK1, PROK2, MBD5

Column: pcbi.1010761.s009.xlsx-Fib_GEMs-V4644
Genes (15): ENTPD1, ATXN7L3B, SPIB, TMEM164, LIPA, CCDC71L, HEATR1, SNX9, MAL2, IL1RN, ATF1, NAIF1, KCNJ8, LRRC14, TRAF1

Column: pcbi.1010761.s009.xlsx-Fib_GEMs-V4645
Genes (18): SIN3B, FIG4, LIPT1, DERL3, SLC35A1, CST3, AREG, CSGALNACT1, EPS8, PLXND1, STRIP1, FBXO21, STRBP, SMURF2, RXRB, S1PR1, HOMER1, CSTA

Column: pcbi.1010761.s009.xlsx-Fib_GEMs-V4646
Genes (16): ARMCX4, HPGD, REM2, GPX1, TK2, SMYD4, ATG2A, UNKL, SLC31A2, TGFBR1, TTC38, GTF2H2, RIT1, ALDH5A1, AP3M1, SESN2

Column: pcbi.1010761.s009.xlsx-Fib_GEMs-V4647
Genes (17): ARHGAP29, CARNS1, MGA, ZNF77, ZHX2, RHCG, JMJD6, KLHL3, TCF20, TTC33, ZNF431, QPCT, DENND1B, RRAS2, RMDN2, ZNF143, CEBPA

Column: pcbi.1010761.s009.xlsx-Fib_GEMs-V4648
Genes (18): PDGFD, TMSB15B, FANCA, COG2, PPM1M, FAM25A, DEPP1, ZNF551, HSPH1, PPP4R3B, TBXAS1, STYX, MKNK2, ZFAND4, ZNF738, FBXW7, GPX2, IL32

Column: pcbi.1010761.s009.xlsx-Fib_GEMs-V4649
Genes (19): CMTM4, PLK2, ODAD3, DGCR6, ZNF773, ELK4, DUOXA2, MARCKSL1, SEC24A, GADD45B, TRMT6, APLN, GABBR1, LMTK1, RAPGEF1, ZIK1, ENPEP, ISG20L2, CALCRL

Column: pcbi.1010761.s009.xlsx-Fib_GEMs-V4650
Genes (18): WDFY2, TBC1D25, ACSM3, SELENOO, HCFC2, SLC17A5, SERTAD2, OSTM1, KDM4B, MINDY1, KCNK6, UTS2, SELE, NRP1, PROSER1, INO80B, RPL7, PEAR1

Column: pcbi.1010761.s009.xlsx-Fib_GEMs-V4651
Genes (17): VWA5A, RNF170, CMTR2, TRIM39, DUSP16, PRKCA, MME, DUSP2, PCLAF, CEP126, SLC43A1, NR4A1, BMPR2, COL13A1, RAPGEF2, CUL2, AP3S2

Column: pcbi.1010761.s009.xlsx-Fib_GEMs-V4652
Genes (16): ATE1, CHKB, HDAC7, USP24, RNASEL, ABCA2, TBC1D25, RBP7, CLMN, UBE4B, ATG13, POMC, JMY, CARF, BRPF3, ING1

Column: pcbi.1010761.s009.xlsx-Fib_GEMs-V4653
Genes (18): MSI2, SEC24C, SNCG, ETS2, COA6, SZT2, AGAP4, RRAS2, EIF3C, GOLM2, RAB3GAP2, PITPNM1, TUBA1B, UNC13D, WHRN, UBOX5, ZNF516, MIGA2

Column: pcbi.1010761.s009.xlsx-Fib_GEMs-V4654
Genes (17): TNFAIP2, LDLR, HGF, PPFIA1, HOMER1, THEM4, PGF, DHX58, TFDP2, SPHK1, CABLES2, TRAK2, GBP1, C1orf54, RGS18, RPRD1B, MASP1

Column: pcbi.1010761.s009.xlsx-Fib_GEMs-V4655
Genes (18): TPM2, FAM78A, BTN3A1, CCDC7, HSPBAP1, RFX7, PDE3B, SMPDL3A, SYCE1L, UBOX5, PRR5L, ELMOD3, EFHC1, CCDC142, OLFM2, FRMD3, PSCA, KLHL24

Column: pcbi.1010761.s009.xlsx-Fib_GEMs-V4656
Genes (15): KCNMA1, MXD1, TGFBRAP1, GSDMB, BBC3, TMEM191B, COG1, SETDB1, ID1, SLC5A3, H2AC25, POLD4, EDRF1, FANK1, KLRC1

Column: pcbi.1010761.s009.xlsx-Fib_GEMs-V4657
Genes (18): SLK, HILPDA, AIF1, MTG1, ALDH2, SIRAL2, RNF125, NBPF15, GAS1, G2E3, TBC1D14, SULT1A3, RSKR, USF3, TIGD7, GALNT2, POLR2M, ZNF439

Column: pcbi.1010761.s009.xlsx-Fib_GEMs-V4658
Genes (17): SLC16A3, CPT1A, RRM2B, DRAM1, CCRL2, KLHL17, ZNF701, CNOT6, ARHGAP27, ZNF251, NIPAL3, KHDC4, OAS3, ZNF526, TRIQK, NNT, BDKRB2

Column: pcbi.1010761.s009.xlsx-Fib_GEMs-V4659
Genes (14): ANGPT2, CDK6, F8A1, SLC39A9, ATE1, LMBRD2, PLAC9, GRHL1, ZC3H6, GFOD1, ZNF91, TNRC6C, MLLT3, MMS22L

Column: pcbi.1010761.s009.xlsx-Fib_GEMs-V4660
Genes (16): PLCE1, ZNF429, PRPS1, ZNF383, RRAGD, DUSP2, CXCL8, ATP10A, ASNS, WBP1, USP9X, PLAGL2, ICA1, FUOM, TACC3, GDF11

Column: pcbi.1010761.s009.xlsx-Fib_GEMs-V4661
Genes (17): COL12A1, PBX2, PPIC, SCG5, ARHGEF3, TAF4, MYC, RAMP2, ZNF254, RASA4, BAG5, NID1, BRD9, C11orf21, MZF1, CCDC18, SLC49A3

Column: pcbi.1010761.s009.xlsx-Fib_GEMs-V4662
Genes (18): ITCH, APBA2, PPM1K, GBA2, RLN1, ZNF814, WWP2, LRCH3, KLHL25, GALNT10, GGA3, APP, CCN5, FUT8, OSBPL11, KRT17, SLC38A12, MYL5

Column: pcbi.1010761.s009.xlsx-Fib_GEMs-V4663
Genes (18): MIIP, KCTD12, CEACAM1, EDNRB, PDLIM4, GPANK1, GABARAP, TWIST2, BBS2, NSMAF, TRMT10B, FBLN5, FUCA1, ASB7, FOXO1, ZBTB22, CMKLR1, HBA1

Column: pcbi.1010761.s009.xlsx-Fib_GEMs-V4664
Genes (17): ODAD3, ZBTB41, SYNGR1, FCRLA, RAB20, MYO5A, PARP4, KIAA0825, HARBI1, PRCP, PXDN, IRF7, PDZD4, RABGAP1, LMTK2, FCMR, SELENOO

Column: pcbi.1010761.s009.xlsx-Fib_GEMs-V4665
Genes (18): RFNG, TAF1C, ZNF654, LMTK2, TNF, ST6GALNAC6, C2CD2L, CLSTN3, FBRS, CD1D, RHBDD1, SP140, TOR1AIP2, CMPK2, CIPC, VAV3, RARRES1, CES2

Column: pcbi.1010761.s009.xlsx-Fib_GEMs-V4666
Genes (15): COL7A1, RPA4, RGP1, PERP, GPBAR1, CXCL16, CCDC102B, TRIB2, SNX22, EBI3, TP53INP1, DNAJC16, IER5L, PIK3CB, CD68

Column: pcbi.1010761.s009.xlsx-Fib_GEMs-V4667
Genes (14): TRIM46, DCAF8, CMIP, SRBD1, NDE1, TMEM80, CNOT8, POU2F1, SEMA6B, ING1, PRCP, NBPF10, NOL4L, TUBGCP4

Column: pcbi.1010761.s009.xlsx-Fib_GEMs-V4668
Genes (14): VAV3, PRXL2A, ARL5B, ZNF689, NPIPB5, CCR10, ASCL2, COL12A1, MAP9, IGSF8, RELL2, ZNF277, EDRF1, BORCS6

Column: pcbi.1010761.s009.xlsx-Fib_GEMs-V4669
Genes (18): DAGLB, ADAMTS2, SQLE, IFI30, TXNRD1, MRPS24, UBE3D, PRDM1, TUBB2B, CUL9, CCNB2, RTP4, GRAMD4, BRF1, ADPRM, PPM1D, ATP8B2, ADAMTS4

Column: pcbi.1010761.s009.xlsx-Fib_GEMs-V4670
Genes (17): NFKB1, LMNB1, IL10RA, THY1, ABCB4, GBP1, THBS4, RALGAPB, AGO4, PIK3CD, PIP4P2, SPIDR, ELF4, BRICD5, CCL4, SCX, NLRC5

Column: pcbi.1010761.s009.xlsx-Fib_GEMs-V4671
Genes (16): UBE4B, CCDC170, BORCS6, HDAC10, SERINC2, MYO6, ZNF407, GPNMB, ARHGAP12, RAB31, CHML, SEC23A, COG8, RAB11FIP2, OAS3, RAB4B

Column: pcbi.1010761.s009.xlsx-Fib_GEMs-V4672
Genes (16): VSIG4, WDSUB1, HGF, BTN3A1, UIMC1, LRRC15, HERC5, C5orf63, SPINT2, VPS37B, ZNF263, ZSCAN26, ARK2N, SORT1, AP4E1, OLFM2

Column: pcbi.1010761.s009.xlsx-Fib_GEMs-V4673
Genes (17): NF1, KCNA3, ADARB1, UNKL, OTUD7B, RNF41, HDAC4, RARA, ATP11A, SNTB2, CNEP1R1, IFI6, EFHC1, HHAT, CXCL11, TCOF1, ZEB1

Column: pcbi.1010761.s009.xlsx-Fib_GEMs-V4674
Genes (16): ZNF12, ZNF792, CLEC2D, ODAPH, KRT5, SLC36A4, PGPEP1, CD200, STAC3, TUBE1, ZNF646, ZNF684, VCAN, RNASEK, NFE2L3, ERAP1

Column: pcbi.1010761.s009.xlsx-Fib_GEMs-V4675
Genes (16): ZNF862, OTULIN, ZNF319, GCNT4, FCAR, DRC12, NUP58, SP4, REV3L, RREB1, MMRN2, FAM76B, PGGT1B, STK36, CLDND2, MFSD8

Column: pcbi.1010761.s009.xlsx-Fib_GEMs-V4676
Genes (16): NUP43, COXFA4L2, NACA2, CDK11B, CAPG, MPPE1, PCOLCE, RABGEF1, CLMB, RNASE1, ZNF799, VWA5A, GIGYF1, GRAP2, STK32C, CXCL10

Column: pcbi.1010761.s009.xlsx-Fib_GEMs-V4677
Genes (18): SYNPO, C19orf38, DIRAS3, ATF5, ZC3H4, FCF1, MCAM, LY6D, LYN, TBX1, GABBR1, STXBP3, MRTFB, TRIM66, RSAD2, XRCC4, ZNF284, QTGAL

Column: pcbi.1010761.s009.xlsx-Fib_GEMs-V4678
Genes (17): TSC1, TRIM23, STAT5A, TDRD7, RECK, TGFBR1, SLCO4A1, HACD1, ABR, OLFML3, STAC3, ZNF707, ANGEL2, VWF, NBPF19, RTKN2, CASC3

Column: pcbi.1010761.s009.xlsx-Fib_GEMs-V4679
Genes (16): ANKRD27, TEPSIN, GTF2H2C, DBF4, OBI1, SESN1, TNK2, MTMR9, FGFBP3, ABHD13, ATP1B1, MAP2K4, STC2, SERPINB7, RUBCN, RARA

Column: pcbi.1010761.s009.xlsx-Fib_GEMs-V4680
Genes (16): PRSS27, THSD1, DNAJA4, SERP2, PPM1M, RNF157, NAPEPLD, CRIM1, FSD1, RUNX1T1, SENP1, CD83, MNT, ZFPM1, TXNDC16, TAOK2

Column: pcbi.1010761.s009.xlsx-Fib_GEMs-V4681
Genes (15): PCED1A, WWC3, CD300E, SLC26A2, CCRL2, TRPM7, FBN2, PSAP, CEP295, RALGAPA2, NEDD9, GPHRB, SPIDR, EPHB6, TPP2

Column: pcbi.1010761.s009.xlsx-Fib_GEMs-V4682
Genes (17): PTER, ZNF182, PEX1, ZNF431, PYGL, NNT, CORO7, SST, GTF2H2, FAP, FAM110A, ST3GAL2, ZCCHC7, MCOLN1, TSPYL4, ZNF362, ABCC1

Column: pcbi.1010761.s009.xlsx-Fib_GEMs-V4683
Genes (17): AFAP1L2, PIGG, TSPAN13, C3orf62, EML2, KRT6A, TNRC18, KRABD5, RTN1, CABLES2, JUP, ZBTB33, TNFRSF21, MBD5, CEP85L, LYSMD3, JAK3

Column: pcbi.1010761.s009.xlsx-Fib_GEMs-V4684
Genes (15): PPIC, TGFBI, SERPINI1, CAPN15, POSTN, SBF1, RIPK3, RALGDS, ANKRD28, EGLN3, NBPF15, PDS5A, DOCK10, MINDY1, FCRLA

Column: pcbi.1010761.s009.xlsx-Fib_GEMs-V4685
Genes (18): TDO2, PIGG, RBP5, ANKHD1, ORAI2, AGER, R3HDM2, PDE12, ABCB1, BIRC3, DGAT2, AGA, SLAIN1, TSLIG3C, LIPT1, ESYT2, TRRAP, ARRB1

Column: pcbi.1010761.s009.xlsx-Fib_GEMs-V4686
Genes (19): LST1, TMEM273, PTGS2, MLYCD, GCNT4, RBM15, USE1, SH2B3, DENND5A, ADGRE2, CENPM, DHX8, RIC8B, SLC18B1, FTL, PLIN2, ANKRD36, PDP2, CWF19L2

Column: pcbi.1010761.s009.xlsx-Fib_GEMs-V4687
Genes (15): TUBB2A, KIF20B, ZNF25, KCTD21, RASA1, SAA2, NEDD1, TFCP2, ABCA2, BMPR2, TNC, CDKN2C, VWF, C5orf63, AMFR

Column: pcbi.1010761.s009.xlsx-Fib_GEMs-V4688
Genes (19): CLASRP, FBXL17, ZC3H6, CYBB, NLRP2, CD19, LRRC8D, FSD1, LYG2, BRF1, STS, CALHM2, CXCL16, TENT4A, NOTCH1, DAAM1, STAT5A, PTGES, MYO5A

Column: pcbi.1010761.s009.xlsx-Fib_GEMs-V4689
Genes (15): CEBPD, ARHGAP29, LRRC28, CCND2, CD19, SERPINB5, IPO8, SLC2A1, ATP6V0A2, CLCN6, PPTC7, SNTB2, PTTG1, XYLT1, HSH2D

Column: pcbi.1010761.s009.xlsx-Fib_GEMs-V4690
Genes (14): STIM1, FHL1, SZT2, CEP85L, FANCB, TACC3, ZNF808, TRAF1, ABAT, PACSIN1, RERE, RAP1GDS1, ZBTB7B, PLCL1

Column: pcbi.1010761.s009.xlsx-Fib_GEMs-V4691
Genes (15): DENND10, MYLIP, RIGI, HACD1, NID1, AP5B1, RNF19B, PROX1, AP3M2, ELAPOR1, KCTD21, NR2F1, MADD, CDA, INPP5F

Column: pcbi.1010761.s009.xlsx-Fib_GEMs-V4692
Genes (14): MITF, EZH1, TRIM11, CDK13, SPSB2, MAP3K1, GALT, ZNF287, CTSB, ATMIN, IFITM10, ABHD18, NPAT, KPNA5

Column: pcbi.1010761.s009.xlsx-Fib_GEMs-V4693
Genes (18): ADGRF1, TNFSF13B, CEP295, TNFAIP6, TINAGL1, MID1IP1, HIRA, PHF7, PURB, KIF13B, ITPRIP, PELI1, LRRC17, PEAR1, GLT1D1, RABGAP1, CALCOCO1, ASPM

Column: pcbi.1010761.s009.xlsx-Fib_GEMs-V4694
Genes (18): TRAFD1, ITGA6, SLAMF9, RPRD1A, SERPINE1, ASB2, HUS1, IKBKE, CENPL, FAAP100, RASGEF1B, TOX2, CXCL10, CGAS, CD70, ZNF253, FEZ1, EMB

Column: pcbi.1010761.s009.xlsx-Fib_GEMs-V4695
Genes (19): GMEB2, CYP1B1, YBEY, KLHL15, MAN2B2, LDB2, PRPF18, JMY, PECAM1, TXNDC16, KAT2B, STAB1, MFAP2, DNAJC27, CTSO, ZNF467, ZNF441, AASDH, KIZ

Column: pcbi.1010761.s009.xlsx-Fib_GEMs-V4696
Genes (14): CPSF2, VCPIP1, PLXDC1, ADGRE2, UBASH3B, EPB41L3, HACE1, GPR137B, CNST, KLHL8, ZNF430, FCN1, MKNK2, PHKA2

Column: pcbi.1010761.s009.xlsx-Fib_GEMs-V4697
Genes (18): RGS4, BKGD, BEX5, ZNF567, SIK3, AP1M1, EPS8L1, BBS9, CD36, ZNF43, MNMIP1, POLK, RAI14, DFFB, ZC2HC1C, MSI2, ZBTB4, DRC12

Column: pcbi.1010761.s009.xlsx-Fib_GEMs-V4698
Genes (17): HOMER1, RFNG, CD302, CAMTA2, ZNF544, NQO1, NLRP1, HIP1, NUMA1, PLAGL2, A2M, RPS3A, SCGB3A1, AP1AR, NEK8, ZHX3, MICAL1

Column: pcbi.1010761.s009.xlsx-Fib_GEMs-V4699
Genes (18): SH2B2, FABP4, CSF1R, RCBTB2, SENP3, PIGG, NMT2, ARHGAP12, ADAMTS10, NRG1, KLHDC7B, NDRG2, SSBP3, NPEPL1, CDK19, KAT6B, MAD2L1, CCN5

Column: pcbi.1010761.s009.xlsx-Fib_GEMs-V4700
Genes (15): DHRS1, PDLIM1, CD70, LSM14B, GNG2, CCND2, GJA4, KCNK6, C11orf71, CEMIP2, FMR1, TCHP, TFEB, KANSL2, SLC30A1

Column: pcbi.1010761.s009.xlsx-Fib_GEMs-V4701
Genes (18): CAMK1D, ARMC5, RPS3A, ACACB, ME2, CXCL5, APOL1, ZNF275, CD83, ZNF264, ZNF785, C1orf54, PPIL2, TFR2, SNX18, NR2C2, GCHFR, CCNT1

Column: pcbi.1010761.s009.xlsx-Fib_GEMs-V4702
Genes (17): ZNF708, ZNF841, FURIN, EDRF1, B3GAT2, CXCR6, MESP1, APC, PERP, RPS3, USP49, ATP9B, ZNF407, CLEC4A, CTHRC1, BDKRB2, MRTFB

Column: pcbi.1010761.s009.xlsx-Fib_GEMs-V4703
Genes (17): ZNF615, TBC1D2B, FAM53C, S100A7, BIRC3, STRIP1, HP, AKAP11, FAM217B, KRT6A, ATG16L1, RUBCNL, LYSMD3, FLCN, PHLDA1, CCL21, CXCL13

Column: pcbi.1010761.s009.xlsx-Fib_GEMs-V4704
Genes (14): IL32, ZNF275, SETD2, FXYD1, ASNS, NAGA, NRDE2, MTHFSD, SARDH, COG2, ZRSR2, WDR27, CEP295, DBT

Column: pcbi.1010761.s009.xlsx-Fib_GEMs-V4705
Genes (16): TAB2, FGFBP3, ACSS1, CSTA, ZNF395, LLGL2, LEPR, SLC22A15, APOBEC3G, PXYLP1, ACSL1, GCC1, TCF7, ST3GAL2, AP1S2, ZNF256

Column: pcbi.1010761.s009.xlsx-Fib_GEMs-V4706
Genes (17): TMEM106B, MALT1, ATG16L1, ZNF551, PPTC7, ASGR1, FAM169A, S100A16, DPYD, ZNF780B, ITPK1, DMXL2, RELT, PPP1R21, CSNK2A2, ZFP82, ATXN7L1

Column: pcbi.1010761.s009.xlsx-Fib_GEMs-V4707
Genes (17): NBPF20, AP4S1, NEK8, CA5B, CUL4B, XPO6, MAP9, SLC26A11, FBXL17, SESN3, HENMT1, BCOR, RNF38, NEK5, WHRN, ANKRD44, ANPEP

Column: pcbi.1010761.s009.xlsx-Fib_GEMs-V4708
Genes (18): MAN2B2, POU2F1, CLSTN3, ZNF780A, IGFBP6, TNFRSF12A, TLE1, RIPOR2, C12orf42, KIAA0586, ZNF549, MIOS, ZNF182, HOPX, ZNF569, SPIN2B, SMAD7, GALNT6

Column: pcbi.1010761.s009.xlsx-Fib_GEMs-V4709
Genes (17): HIGD1B, FBXO33, ID1, VPS18, FAR1, SERPINB8, FBXO48, RNF125, RLN1, HECA, IGFBP6, ERO1B, ADAT2, ALG6, R3HCC1L, LPAR6, TIE1

Column: pcbi.1010761.s009.xlsx-Fib_GEMs-V4710
Genes (16): LMTK1, HAS2, TYK2, CYP1B1, TNIP3, OSCAR, PIGM, CPEB2, FOLR3, TUBB, ADGRG1, CRCP, PDE4DIP, CACNA1A, CHI3L2, NUDCD3

Column: pcbi.1010761.s009.xlsx-Fib_GEMs-V4711
Genes (17): PARP8, LMTK3, DOCK5, PAQR8, PCID2, PROCA1, KLHL21, RRAGD, GSAP, SLC25A45, PTGIS, BEX5, CDKN3, MLLT11, CYB5R5, THAP2, FAR1

Column: pcbi.1010761.s009.xlsx-Fib_GEMs-V4712
Genes (16): TP53I11, GBP3, DUOX1, FSD1, AP5Z1, SCAPER, ADGRG1, DDX19A, SRGN, ATP10A, ZBTB39, TAB3, NAAA, H2AX, ERN1, ZNF445

Column: pcbi.1010761.s009.xlsx-Fib_GEMs-V4713
Genes (17): CHST2, FBF1, MR1, P4HA1, SH2B2, RASA3, INPP5B, ITPK1, P2RX7, MRPS24, ST3GAL6, BICC1, ZNF26, MOB1B, TUG1, RAB20, SPIDR

Column: pcbi.1010761.s009.xlsx-Fib_GEMs-V4714
Genes (14): DSTYK, INTS4, IGF1, FHL3, CLCN5, ZBTB21, DUSP28, ZBTB18, ABHD14A, MROH8, MEFV, SLC16A4, POLR3A, CRTC2

Column: pcbi.1010761.s009.xlsx-Fib_GEMs-V4715
Genes (18): ARHGAP27, SLCO2B1, PLXNA3, PLA2G7, LMTK2, KAT6B, SDC4, DHX8, CDH23, PANK4, UBA7, ADCK1, ZNF277, ANKRD35, EREG, ATP10D, ZMYND8, FLVCR1

Column: pcbi.1010761.s009.xlsx-Fib_GEMs-V4716
Genes (18): METTL22, SELENON, TIFA, SEC23IP, TMEM209, MYOM2, CIMIP2B, ZNF14, AVL9, ZNF107, PCBP3, SMAD7, FBXW4, GNA15, CATSPER2, FTH1, TNFSF10, WNT2

Column: pcbi.1010761.s009.xlsx-Fib_GEMs-V4717
Genes (16): PPP1R12C, DENND4B, CCDC152, MAFB, SPARCL1, ATP6V0A1, N4BP3, NRDE2, SFMBT2, KRT5, KRT78, ACSS1, SF3A2, ZRSR2, MDFIC, JAK3

Column: pcbi.1010761.s009.xlsx-Fib_GEMs-V4718
Genes (17): RRP12, POGZ, NKRF, MXD1, PRRX1, MITF, TTC39B, H2AC25, ZNF845, ZNF799, CD4, HERC3, FEZ1, MYOM2, ZDHHC20, MS4A6A, NUP214

Column: pcbi.1010761.s009.xlsx-Fib_GEMs-V4719
Genes (17): EZH1, ENGASE, CDK10, ZNF845, LRG1, PGAP1, NCOA2, MAP2K4, IGFBP2, KMT5C, GSPT2, SLC5A3, ZNF790, RAPGEF6, C6orf47, FAM199X, ZFP30

Column: pcbi.1010761.s009.xlsx-Fib_GEMs-V4720
Genes (17): SEZ6, IFI6, PIK3CB, MROH1, ITM2C, DGCR6, ARHGEF40, RND1, TDRD3, C3orf38, EEIG1, ANKRD55, RPL3, ADGRE1, SRCAP, PLA2G6, PTPN22

Column: pcbi.1010761.s009.xlsx-Fib_GEMs-V4721
Genes (17): OSBPL5, CHST2, MAP1LC3A, RALGDS, PGPEP1, KLRC1, TRIM41, SERAC1, KSR1, FBXO46, MYO1F, SERPINB8, RFX3, SDCBP2, GEM, NECTIN2, SRGAP2C

Column: pcbi.1010761.s009.xlsx-Fib_GEMs-V4722
Genes (14): ANPEP, IPMK, ZNF155, SOBP, STMN3, CPQ, ZSCAN18, YPEL1, SLC8A1, PDGFB, TYMP, AMN1, OSGEPL1, STAT5A

Column: pcbi.1010761.s009.xlsx-Fib_GEMs-V4723
Genes (18): RABGEF1, CARF, TMEM182, CYP4V2, VILL, MCPH1, IP6K1, TRRAP, SLC8A1, PTPRG, STAT4, ARSB, UBXN2B, ZNF296, ZNF101, FLVCR1, CRLF3, ANKFY1

Column: pcbi.1010761.s009.xlsx-Fib_GEMs-V4724
Genes (16): HGF, NFKBID, SOS2, ITGA4, KRT7, CLMN, RAB2B, CUL9, ADAP2, PPM1L, APC, MT1F, CCN5, SMAD9, PLCG2, PAN3

Column: pcbi.1010761.s009.xlsx-Fib_GEMs-V4725
Genes (14): RIPK2, ICA1L, ANAPC1, TUBB6, SGTB, ITM2C, ZNF529, MAML3, MMP14, MTHFR, TYMP, DERL3, SLC60A2, CPNE5

Column: pcbi.1010761.s009.xlsx-Fib_GEMs-V4726
Genes (17): GRB10, JAML, ARHGEF11, MYO1F, ERCC6, PBX3, MTF1, PLVAP, SPTBN1, TRPV2, GAPVD1, OAS1, TTC38, TNFRSF10D, WASHC1, FBXO3, CD38

Column: pcbi.1010761.s009.xlsx-Fib_GEMs-V4727
Genes (16): H4C8, SLC25A20, RBM45, TMPRSS11E, ABR, CPE, TFF3, FBP1, ZC3H6, GNA15, GAB2, LRIF1, DMXL2, NEK8, MDM2, TRIQK

Column: pcbi.1010761.s009.xlsx-Fib_GEMs-V4728
Genes (18): NBPF10, SLC25A38, RHOV, TSC22D2, MIB1, LRRC27, STX17, NPDC1, SEPSECS, METRNL, TK2, AKAP7, GPNMB, NFKBIB, RAB1B, SRBD1, BCLAF3, R3HDM2

Column: pcbi.1010761.s009.xlsx-Fib_GEMs-V4729
Genes (13): FBLN5, AGAP2, FMO4, CRABP1, PLCB2, ERCC6, ZNF566, DNHD1, SEMA6A, MIB1, F8A1, RNF113A, KLC1

Column: pcbi.1010761.s009.xlsx-Fib_GEMs-V4730
Genes (18): ASPN, VMO1, ICE2, PTGER2, ETV3, ADNP2, SPON2, RFFL, KLF11, MPRIP, THAP1, TRIB3, NPRL2, CSAD, SLC16A10, PYROXD2, PF4, ZNF546

Column: pcbi.1010761.s009.xlsx-Fib_GEMs-V4731
Genes (17): NEK9, ARID1A, GSN, KLK10, LEPR, INKA2, SETD2, VPS33B, TMEM87B, ZNF776, ENPEP, F2R, ASGR2, MBTD1, FRMD4B, EPHB6, TSLIG3B

Column: pcbi.1010761.s009.xlsx-Fib_GEMs-V4732
Genes (17): CCL13, TPRN, FKRP, CPSF2, GPRASP1, ZNF493, MRNIP, RNF19B, ASAH1, TNRC18, ZNF544, WDFY1, ASTE1, UCHL1, AMY2B, CD27, GPD2

Column: pcbi.1010761.s009.xlsx-Fib_GEMs-V4733
Genes (19): MSRB1, POC1B, ARHGAP26, ASPN, ADAMTS6, MYL1, NT5C2, DLG4, ZNF518B, ZNF880, MYEF2, CCDC174, TBC1D9, NBPF15, TRMT2B, REV3L, PLD4, RARRES1, SOS1

Column: pcbi.1010761.s009.xlsx-Fib_GEMs-V4734
Genes (17): RAB24, XCL1, TUBB4B, ARHGAP18, APC, GAS7, ITGA2, ZNF671, MIA2, ZNF480, SLC4A7, TMEM176A, STXBP4, SUSD6, FBLN7, TMEM192, LMNB1

Column: pcbi.1010761.s009.xlsx-Fib_GEMs-V4735
Genes (18): C1orf21, FXYD6, TOX2, ZNF512, NAF1, CASP10, MFSD8, C6orf132, KIFC2, TRIM52, CCDC32, FAM78A, SHLD1, SNX29, RBM12B, CMTM8, EHBP1L1, PTPN22

Column: pcbi.1010761.s009.xlsx-Fib_GEMs-V4736
Genes (17): PCSK5, ZNF304, RBM48, ENDOV, APOBR, SCAF8, PKN2, KSR1, FAM8A1, CYB5D1, ELF3, PHC1, KLHL27, CENPT, MTO1, GBP5, PTP4A3

Column: pcbi.1010761.s009.xlsx-Fib_GEMs-V4737
Genes (17): CRLF3, S100PBP, ANKRD36, RFFL, MTA2, THBD, PLEKHM1, BCOR, ADRB2, ADGRG1, AKAP10, PABPC3, RUBCNL, DENND6B, OBI1, AMN1, SOAT1

Column: pcbi.1010761.s009.xlsx-Fib_GEMs-V4738
Genes (15): CHRNB1, GK, ARID4A, PODXL, CHN1, CNFN, TMEM170A, ZXDC, AGO1, TMEM144, GKAP1, CAPN15, KAT2B, CALCOCO1, ATG9B

Column: pcbi.1010761.s009.xlsx-Fib_GEMs-V4739
Genes (16): LTB, ACKR4, HBB, CENPB, MIEF1, LASP1NB, PABIR2, PIGN, TRAPPC2, PCNX1, BEX2, BRD10, BCO2, NBEAL2, ENO2, SPG11

Column: pcbi.1010761.s009.xlsx-Fib_GEMs-V4740
Genes (18): PIGB, GARIN2, CYB5D2, PRXL2A, ORC2, STEAP4, SULT1A1, DGKD, FRY, SPN, CWF19L1, USP18, FHOD1, ANKMY1, SAMD1, CENPV, CENPW, S1PR1

Column: pcbi.1010761.s009.xlsx-Fib_GEMs-V4741
Genes (18): WDR48, OTUD3, USP4, ZCCHC2, SOBP, BBS9, ZNF181, NEK7, ADAM12, FOXP3, ZBTB1, C9orf72, PAQR7, CCND1, MEST, ZHX2, BCL2L1, MED1

Column: pcbi.1010761.s009.xlsx-Fib_GEMs-V4742
Genes (17): YTHDF3, MEST, N4BP2, TMEM200A, FCF1, SCAF8, MR1, GXYLT1, UAP1, LST1, CD70, GCLC, PABIR3, FGFBP2, GNG2, CSRP2, ZNF589

Column: pcbi.1010761.s009.xlsx-Fib_GEMs-V4743
Genes (15): DHX40, PDGFRL, SCPEP1, MPZL2, IL33R, WDR89, PROSER3, GCHFR, SNX20, TLNRD1, PIEZO1, POM121C, NOCT, MAP3K1, KIZ

Column: pcbi.1010761.s009.xlsx-Fib_GEMs-V4744
Genes (17): HCK, DUSP10, PLAC8, FRMD3, CHFR, DIPK2A, LRRC17, TMLHE, BLM, RFTN1, ZNF680, HOXD9, DNASE1L3, ACVRL1, NLRP3, ADCY4, HNMT

Column: pcbi.1010761.s009.xlsx-Fib_GEMs-V4745
Genes (12): FADS3, KBTBD11, LRRC75A, ZBTB4, PIK3R3, MED26, CSAD, IQCN, SLC15A4, U2AF1, PYGO2, JADE2

Column: pcbi.1010761.s009.xlsx-Fib_GEMs-V4746
Genes (13): ADGRE2, FHIP2B, MTUS1, MCTP1, MLLT11, PODXL, DPP4, SPEF2, EMILIN2, PHLDA2, TC2N, RP2, ZNF124

Column: pcbi.1010761.s009.xlsx-Fib_GEMs-V4747
Genes (17): ZNF414, ASPN, LOXL2, L3MBTL4, PCYT1A, PDLIM4, ACTB, KCNJ8, COA6, FANK1, CSF1, MED14, KLHDC4, CLDN1, ZNF682, STX1A, SLC43A2

Column: pcbi.1010761.s009.xlsx-Fib_GEMs-V4748
Genes (16): DIRAS3, FBF1, UBN2, MMP12, TNK2, IFI44, NR2C1, CFH, GAN, DYSF, CD36, TDRD9, NPL, FRMD3, SERINC2, LGALS3BP

Column: pcbi.1010761.s009.xlsx-Fib_GEMs-V4749
Genes (16): ZNF785, SLC45A3, NXPE3, CACNA1A, SLC38A7, POLR2J2, DPY19L3, TSPAN2, FCGR2A, ST3GAL6, PLAUR, LMBRD2, FBXO42, SKI, SKIC3, CFL2

Column: pcbi.1010761.s009.xlsx-Fib_GEMs-V4750
Genes (16): DGKD, ETV1, CACUL1, TMEM245, FDXACB1, FPR2, LEMD3, SELENON, CMTM4, ZNF567, PRR4, POLR2J2, PRR14L, OSCAR, PGBD2, RPTOR

Column: pcbi.1010761.s009.xlsx-Fib_GEMs-V4751
Genes (18): PIGB, RC3H1, TTBK2, AP5B1, DENND2C, IL18R1, ZNF461, COX18, FCHSD2, PTPRN2, CES2, SLC22A15, TRAF1, POU2F1, PPP2R2B, ATP6V0A2, MAP3K10, ZNF506

Column: pcbi.1010761.s009.xlsx-Fib_GEMs-V4752
Genes (17): IGSF6, TSLIG3C, CSF2RB, SFT2D2, TOM1, IGSF8, PARP6, SPINT1, RAPGEF6, KLHL27, ACVRL1, COP1, SRPX, HERC6, BICRAL, GABPA, MYOM2

Column: pcbi.1010761.s009.xlsx-Fib_GEMs-V4753
Genes (15): NGLY1, CYGB, RELT, KSR1, TAPBPL, PIK3CG, ELAPOR1, TBPL1, FGD2, FAM217B, ATP6V0A2, IVNS1ABP, NCOA6, RGPD5, ITPKB

Column: pcbi.1010761.s009.xlsx-Fib_GEMs-V4754
Genes (16): EPAS1, SOX9, TRAPPC9, GMPR, INTS6L, TTC31, FURIN, TNFRSF11B, SLC11A1, ODAD3, IFFO1, GABBR1, DFFB, F3, CAPN15, ARID1A

Column: pcbi.1010761.s009.xlsx-Fib_GEMs-V4755
Genes (17): PPP1R16B, ZBTB26, CD36, IGFBP2, FILIP1L, PANK4, SPIN2B, GRB10, TTL, ZNF510, C12orf60, LYVE1, CPM, DCAF15, ZNF8, PRPF3, MYL2

Column: pcbi.1010761.s009.xlsx-Fib_GEMs-V4756
Genes (16): DDX60L, ZNF701, PEX1, RECK, VPS8, ARHGAP11B, ZNF100, PPIP5K2, NSUN5, NBL1, ZNF212, CLIP4, MYO6, CLEC4D, GBP3, B4GALT5

Column: pcbi.1010761.s009.xlsx-Fib_GEMs-V4757
Genes (15): KDM4B, AKAP11, CSNK2A2, CSF3, HBA2, SLC30A1, USP24, RASSF3, ARHGAP35, CAPN3, TBP, SPATA20, ASCL2, KRABD5, AP4B1

Column: pcbi.1010761.s009.xlsx-Fib_GEMs-V4758
Genes (16): ATG7, FBXO41, RPS27, CD93, ZNF502, ALOX5AP, ATXN7L1, ZNF117, KRTDAP, ZNF780B, MFAP2, SEC24C, TAMALIN, ZNF512, ZKSCAN1, DNAAF2

Column: pcbi.1010761.s009.xlsx-Fib_GEMs-V4759
Genes (15): CCDC136, NEIL1, KCNK6, PRKAR2B, GATAD2A, IL10, CHRNB1, COL13A1, NPC1, KPNA2, ZNF419, ZC3H8, PLCB1, TSPAN5, PXDN

Column: pcbi.1010761.s009.xlsx-Fib_GEMs-V4760
Genes (18): SDC1, HIP1, ZNF420, CCND1, AQP1, UFL1, CFP, CORO1C, IL33R, TRAF1, MAP3K1, ZNF302, CCL5, NCDN, AGK, SLC25A53, KANSL3, ZKSCAN8

Column: pcbi.1010761.s009.xlsx-Fib_GEMs-V4761
Genes (16): CLIC3, GALNT11, PAQR7, C1orf54, MON2, HECA, CORO7, ARL8B, COL5A1, GPAT3, SMAD1, LINS1, STC1, POLRMT, MED1, GPRIN3

Column: pcbi.1010761.s009.xlsx-Fib_GEMs-V4762
Genes (15): TMEM63A, KDM4C, CSGALNACT1, NRG1, PTPRB, KRI1, COL13A1, RUBCNL, PDGFB, JCHAIN, PSME4, RABGEF1, ZNF426, SAP25, MXD1

Column: pcbi.1010761.s009.xlsx-Fib_GEMs-V4763
Genes (15): CATSPER1, AUTS2, CDC14A, GATD3, PRH1, SP1, LRRC26, IL6R, SLC35E1, RLN1, RDH13, IGHMBP2, CCDC80, PLTP, ARHGAP24

Column: pcbi.1010761.s009.xlsx-Fib_GEMs-V4764
Genes (17): KCNJ2, RASGRP4, BMAL1, INO80B, BCAS3, ZNF264, ASTE1, HENMT1, KLHL15, ADAMDEC1, ZNF440, MAGIX, COQ10A, COL11A1, ZFAT, SLITRK4, ZNF765

Column: pcbi.1010761.s009.xlsx-Fib_GEMs-V4765
Genes (17): MRPS31, AGA, TMEM80, TSC22D2, ATP9B, KCNK6, RUFY2, SH3TC1, FEM1B, CD9, FCRLB, CD200, CNTRL, HOPX, NFE2L3, HOXB2, NPIPB15

Column: pcbi.1010761.s009.xlsx-Fib_GEMs-V4766
Genes (17): RIPK3, SFXN5, PLOD2, PUM2, ZZEF1, H6PD, F8, GNG2, DLL4, ACTB, ATR, KLHDC7B, NVL, DYNLT2, SGSM2, WHRN, LYRM9

Column: pcbi.1010761.s009.xlsx-Fib_GEMs-V4767
Genes (17): PDE4D, CLIC3, DUS2, CCDC82, SF3A2, SETDB1, UPP1, PPP6R2, KYAT1, AFAP1L2, SMCO4, CSRP2, CD83, ASPHD2, IRF2BP2, TRIOBP, SLC39A9

Column: pcbi.1010761.s009.xlsx-Fib_GEMs-V4768
Genes (18): ENC1, PDIK1L, SNAI1, TCF7L2, IKZF2, SYNM, TRIM73, SLC20A1, NFE2L3, CAPRIN2, EPS8, SLC8B1, TUBA1B, ZNF200, SMIM8, SIN3B, TRIM58, SPRR2D

Column: pcbi.1010761.s009.xlsx-Fib_GEMs-V4769
Genes (17): GUCY1A1, APAF1, KCNA3, MPP1, CCND2, ZNF546, PGAP6, CCRL2, HUS1B, TTPAL, HERC3, ERN1, PLCB2, DMXL1, HSDL1, TGFA, SUPV3L1

Column: pcbi.1010761.s009.xlsx-Fib_GEMs-V4770
Genes (15): SVIL, MYL1, CHD7, MAPK11, S100B, STARD4, DENND4B, KCTD7, ZNF566, JUP, FHL3, IGIP, ZNF91, PIK3R5, ST6GALNAC3

Column: pcbi.1010761.s009.xlsx-Fib_GEMs-V4771
Genes (14): SENP1, IQCN, TOR4A, FRMD4A, TBC1D2B, POU5F2, SORL1, CALHM2, ABLIM1, BTN3A1, MROH8, ESM1, TLR6, AQP1

Column: pcbi.1010761.s009.xlsx-Fib_GEMs-V4772
Genes (16): ENGASE, HCAR3, SNIP1, RAPGEF6, TLR8, TMEM260, CD24, TLE4, FSD1, RFLNB, SULF1, COL14A1, SIRT1, SGSH, HBA2, CD200

Column: pcbi.1010761.s009.xlsx-Fib_GEMs-V4773
Genes (16): RFLNB, CLEC16A, POU3F1, B3GNT5, RSAD1, ATF7IP2, FCHSD1, CCL23, RCBTB1, CLASRP, CXCL12, BTN3A3, CBX7, ARSG, TXN, NUP43

Column: pcbi.1010761.s009.xlsx-Fib_GEMs-V4774
Genes (16): WNT10A, ZNF559, OLFML2A, H1-0, CRISPLD2, C12orf75, BICC1, APOBR, FBN2, AASDH, ARNT, MAPK8IP3, BST1, SLC24A1, FBXW11, STAT5B

Column: pcbi.1010761.s009.xlsx-Fib_GEMs-V4775
Genes (16): ZNF362, QTMAN, ZNF430, SRGAP2B, MTG1, DLL4, ACTR3B, FAM193B, TAGLN, AGO3, CEP192, GPX2, CD93, METTL15, SGMS2, PRPF39

Column: pcbi.1010761.s009.xlsx-Fib_GEMs-V4776
Genes (17): CDK6, ECHDC2, NUDT7, RFTN1, MRGPRF, CD8B, PCNX2, SVIL, MPHOSPH9, MR1, MUC4, RFNG, BATF, HIP1R, CTSC, ENO3, ELL

Column: pcbi.1010761.s009.xlsx-Fib_GEMs-V4777
Genes (18): ARRB1, JAG2, FBXO28, NPLOC4, HIVEP2, ARAP2, MARCKSL1, ELP2, PEX1, ZNF284, RCOR1, ALDH1A1, RPS6KC1, C3orf62, SUSD1, WASHC2C, ZNF275, ZNF43

Column: pcbi.1010761.s009.xlsx-Fib_GEMs-V4778
Genes (16): LYST, MAN2A1, PPP6R1, FICD, PLCE1, FBXO44, PECAM1, PRKCB, LYRM9, NDRG2, LGALS3, LPCAT4, MAST3, POLR3E, ASB2, ABCA5

Column: pcbi.1010761.s009.xlsx-Fib_GEMs-V4779
Genes (16): LIF, ZNF251, L3MBTL3, STN1, POFUT2, CCL7, CAMK4, SCAF8, PKIB, FZD3, RPUSD2, ZNF813, BKGD, ESYT2, ZNF480, TLE3

Column: pcbi.1010761.s009.xlsx-Fib_GEMs-V4780
Genes (15): MYL2, PPP6R2, SPAST, CD38, EEIG1, TRIM33, FDXACB1, NLRP1, TRAPPC2, LIPT1, ASPM, ABCB10, MLH3, EFNA5, NEK4

Column: pcbi.1010761.s009.xlsx-Fib_GEMs-V4781
Genes (18): CXXC5, GPRIN3, CLEC10A, CAMK1, KLHDC1, TOR4A, RNF130, UAP1, ANKRD36C, AKAP11, PRR12, ZNF212, RIPK3, PXN, C2orf76, RNF4, ZNF641, RASA2

Column: pcbi.1010761.s009.xlsx-Fib_GEMs-V4782
Genes (18): ZNF671, RAP1GAP2, IGFBP5, ZBTB14, MOAP1, TOX, DMXL2, BTBD9, TMEM120B, ZNF143, PYROXD1, ZNF699, PATJ, ZNF100, ACCS, FOXJ3, MRPS24, NICN1

Column: pcbi.1010761.s009.xlsx-Fib_GEMs-V4783
Genes (18): KRT13, CYP27A1, CNKSR3, ZNF33A, NHSL2, RNF168, RIGI, ATG2A, PPP1R3D, SYMPK, SYT5, SERPINB9, ALDOC, ZNF225, AGAP6, SYTL2, ZNF282, ANKRD28

Column: pcbi.1010761.s009.xlsx-Fib_GEMs-V4784
Genes (15): ATP5MGL, RIN3, MICAL1, RNF157, LPL, S100PBP, TNIK, ASS1, TTLL3, TRIM5, BRPF3, FICD, KDM2A, APOL3, SRGN

Column: pcbi.1010761.s009.xlsx-Fib_GEMs-V4785
Genes (16): ACAD8, BATF3, NCKAP5L, EIF5A2, BAZ2B, FCHSD2, LTO1, MMP13, SORT1, GPHRB, OSBPL11, NEO1, SHROOM1, TMEM86B, SERPINA1, CNOT8

Column: pcbi.1010761.s009.xlsx-Fib_GEMs-V4786
Genes (16): ZFP14, NUDT17, ZNF383, PLAC9, PMAIP1, RPL7, DIABLO, SNX13, UBR4, RBM27, B3GAT2, HACD1, MYBL1, POLD4, GTF2IRD2B, MACIR

Column: pcbi.1010761.s009.xlsx-Fib_GEMs-V4787
Genes (17): TUBB2A, HPGD, JUNB, HEXD, PTGR3, LRRC8B, COG3, CDK5RAP1, TAOK2, SAMD4B, AXIN1, ANK3, LRRK2, CYB5R5, TMEM161B, CNOT10, ZNF266

Column: pcbi.1010761.s009.xlsx-Fib_GEMs-V4788
Genes (15): FAM13A, NEMP2, BICD1, SFR1, COP1, ADCY4, NAA40, CLEC7A, GRK5, ZNF557, POC5, GATA3, NBN, IFI6, H3C10

Column: pcbi.1010761.s009.xlsx-Fib_GEMs-V4789
Genes (17): EPB42, NSUN6, TM6SF1, ZNF398, MLLT3, FDXACB1, GLIPR2, RDH13, ACCS, XPO6, SLC9A9, CCL13, CNTRL, CD40, UNKL, TIPE2, FBXO32

Column: pcbi.1010761.s009.xlsx-Fib_GEMs-V4790
Genes (19): SLC16A7, SOX4, EPCAM, DENND4C, RELT, KLHDC1, KLF16, TMEM120B, TMEM45A, ZNF439, SCX, TTC7A, IKZF3, PROK2, F8, SMIM1, PGPEP1, CEP126, NCALD

Column: pcbi.1010761.s009.xlsx-Fib_GEMs-V4791
Genes (17): MAN1C1, APOBEC3H, ZNF689, ATP6V1E2, CD8A, CHFR, CA5B, ADAM12, NATD1, MAU2, AMPD3, THAP5, PDK4, RASA3, ZNF91, DAPL1, LRRC28

Column: pcbi.1010761.s009.xlsx-Fib_GEMs-V4792
Genes (16): FBXO31, TCN2, POFUT2, CMTM4, CD1D, SARDH, ATG16L1, PRMT9, CCL3, KLHL27, TM7SF2, TMX3, NBPF9, TRAPPC14, SESN1, MAP4K2

Column: pcbi.1010761.s009.xlsx-Fib_GEMs-V4793
Genes (17): AREG, KIAA0930, CMTM4, TMEM143, SERPINE2, ZNF217, DHRS3, ZNF397, TXNDC16, TADA2B, FCGR1A, CALHM6, LDLRAP1, TREM2, HSDL1, HYPK, RPS29

Column: pcbi.1010761.s009.xlsx-Fib_GEMs-V4794
Genes (18): ZNF227, CSKMT, ICA1L, PPP1R3B, PCYT2, LAMC2, TRIM73, DGCR8, PRR12, PRCD, DYSF, ZNF585B, FUCA1, FHIT, ABRAXAS1, S1PR5, TMEM244, ENC1

Column: pcbi.1010761.s009.xlsx-Fib_GEMs-V4795
Genes (16): ZMYM6, NAGA, RNF170, ANKZF1, ZNF792, CDH5, SULT2B1, ADM, HDAC9, BCL2, CTSC, SYNGAP1, ELF4, EFNA1, CGAS, PID1

Column: pcbi.1010761.s009.xlsx-Fib_GEMs-V4796
Genes (15): ERCC6, CYTL1, PGLYRP2, GALNT2, ALKBH6, FOXK2, RIC3, KCNE1, AJM1, CRTC3, DISC1, FAM13B, GPRASP1, PMCH, AKR1C1

Column: pcbi.1010761.s009.xlsx-Fib_GEMs-V4797
Genes (16): ERCC5, ARID3A, GPR162, C1QC, NLRC5, LETMD1, PSCA, CD55, SLC25A45, GTPBP2, MFSD11, CLIP4, PTN, PDZD4, ZBP1, NCF2

Column: pcbi.1010761.s009.xlsx-Fib_GEMs-V4798
Genes (18): CDH11, PELI2, HTRA3, RASSF7, LDLR, SPATA2L, PLA2G2A, C5AR2, ALKBH6, RALGAPA2, STK39, ZCCHC10, TAGAP, TP53INP1, ZMAT1, SULT1A1, UBE2V1, ARL8A

Column: pcbi.1010761.s009.xlsx-Fib_GEMs-V4799
Genes (17): INPPL1, C18orf32, HMOX1, RFX1, ITK, TRIM25, NREP, NINL, STC2, SCAF8, ZNF318, TCHP, NAIF1, ZNF790, ERMAP, ZNF350, FXYD1

Column: pcbi.1010761.s009.xlsx-Fib_GEMs-V4800
Genes (19): ZBTB24, H2AC8, LRRC8B, ARID2, TMTC1, FNDC3A, LYVE1, ST3GAL6, ZNF786, RSAD2, WHRN, UBE2S, BLTP3A, CCL7, ZNF628, ULK2, PTPRS, ECD, SORBS2

Column: pcbi.1010761.s009.xlsx-Fib_GEMs-V4801
Genes (16): SLC43A2, ZNF467, DSC2, DDX51, ZNF362, CYTL1, OASL, ZHX2, CCL20, ZNF510, ZNF248, H3C10, COL5A1, SULT1B1, C5orf22, ARL4C

Column: pcbi.1010761.s009.xlsx-Fib_GEMs-V4802
Genes (17): GSE1, ZNF302, OTUD1, PARP8, MCM5, CLMB, SMPDL3A, TNFAIP6, C19orf38, TRIM35, DENND3, PPIF, ZNF600, DENND4A, C3orf62, CDK5R1, CTHRC1

Column: pcbi.1010761.s009.xlsx-Fib_GEMs-V4803
Genes (18): MRI1, IKBKE, SYNGAP1, S100A2, CDKAL1, GNL3L, PHKB, MYL9, ZNF316, ZNF585A, TTL, TRIOBP, PDIK1L, DENND5A, BICRAL, ATP6V0A1, SFXN3, SDR39U1
